Paper: PMC3334569
Source: Rummagene, which extracts columns of genes from supplementary tables. Genes are given as human symbols even where the study used another organism, and not in the table's order.

Column: gb-2012-13-2-r12-S1.XLS-orthology_data-Human_gene_identifier
Caption: prediction in human. Of the one-to-one orthologs predicted between fungal mitochondrial proteins and human, **1**  Additional file 1Additional Table S6 - human orthologs of fungal mitochondrial proteins  Click here for file
Genes (562): AARS1, ABAT, ABCB10, ABCB7, ABHD11, ACO2, ACP6, ACSS2, ACTR2, ADCK1, ADCK2, ADCK5, ADH4, ADH5, ADHFE1, AFG1L, AFG3L2, AGXT2, AIFM2, AIFM3, AK2, ALAS2, ALDH1L1, ALDH2, ALDH3A1, ALDH4A1, AMFR, AMT, APOOL, ARPC3, ASTE1, ATAD1, ATG9A, ATP23, ATP5F1A, ATP5F1B, ATP5F1C, ATP5F1D, ATP5F1E, ATP5IF1, ATP5MC3, ATP5ME, ATP5MG, ATP5PB, ATP5PD, ATP5PF, ATPAF1, ATPAF2, ATXN2, AURKAIP1, BCAT1, BCKDK, BCS1L, BIN1, BMS1, BOLA3, C1QBP, CACTIN, CARD9, CAT, CBR4, CBS, CCDC90B, CCS, CDIPT, CDS1, CDT1, CENPQ, CHCHD1, CHCHD2, CHCHD4, CHCHD7, CHMP5, CISD2, CLDN15, CLPB, CLPX, CMC2, COA1, COA3, COA5, COA6, COQ10A, COQ10B, COQ2, COQ3, COQ4, COQ5, COQ6, COQ7, COQ8A, COQ9, COX10, COX11, COX14, COX15, COX16, COX17, COX18, COX20, COX4I1, COX4I2, COX5A, COX5B, COX6A1, COX6B1, COX6B2, COX7A2, COX7C, COXFA4L2, CPOX, CPS1, CPT2, CRAT, CRLS1, CRYAA, CS, CSTF3, CYB5B, CYB5R1, CYC1, CYCS, D2HGDH, DAP3, DARS2, DBR1, DDHD1, DENR, DGLUCY, DHCR24, DHDDS, DHODH, DHRS4L2, DIS3, DLAT, DLD, DLST, DNAJA3, DNAJC15, DNAJC19, DNM1L, DPYD, DUS1L, DUS4L, EARS2, EEF1A1, EFR3A, ELAC2, ENDOG, ENO1, EPRS1, ETFA, ETFB, ETFDH, EXO5, FAHD1, FARS2, FASN, FBH1, FBXL2, FBXO21, FDXR, FECH, FH, FHIT, FMC1, FMO1, FPGS, FUNDC2, FXN, FZR1, GAPDH, GARS1, GATB, GCN1, GCSH, GDPD1, GDPD3, GFER, GFM1, GFM2, GLDC, GLRX, GLRX5, GLUD2, GOT2, GPD2, GPI, GPT2, GRAMD1A, GRPEL1, GSR, GTPBP3, GUF1, GUSB, H2AZ1, HACL2, HAO1, HARS1, HCCS, HDHD5, HEMK1, HIBCH, HIGD2A, HK3, HKDC1, HMGCLL1, HMGCR, HSCB, HSD11B2, HSP90AA1, HSPA9, HSPD1, HSPE1, HYI, IARS2, IBA57, IDH1, IDH2, IDH3A, IDH3G, IMMP1L, IMMP2L, IMMT, IRX1, ISCA1, ISCA2, ISCU, KGD4, KYAT1, KYAT3, LARS2, LAS1L, LCMT1, LDHD, LETM1, LIAS, LIG1, LIMA1, LIPE, LIPT1, LIPT2, LONP1, LRPPRC, MALSU1, MCAT, MCUR1, MDH2, ME1, MECR, MED20, METTL17, METTL4, MFN1, MFN2, MGLL, MICOS10, MIMS2, MIPEP, MISO1, MIX23, MOSPD2, MPC1, MPC2, MPST, MPV17, MRGBP, MRM2, MRPL1, MRPL10, MRPL11, MRPL13, MRPL15, MRPL16, MRPL17, MRPL19, MRPL2, MRPL21, MRPL22, MRPL24, MRPL27, MRPL28, MRPL3, MRPL30, MRPL32, MRPL34, MRPL36, MRPL38, MRPL4, MRPL40, MRPL41, MRPL43, MRPL44, MRPL47, MRPL49, MRPL53, MRPL54, MRPL55, MRPL58, MRPL9, MRPS10, MRPS11, MRPS12, MRPS14, MRPS15, MRPS16, MRPS18C, MRPS2, MRPS23, MRPS25, MRPS26, MRPS33, MRPS35, MRPS5, MRPS7, MRPS9, MRRF, MRS2, MSS51, MSTO1, MTFMT, MTG1, MTG2, MTHFD1, MTHFR, MTHFS, MTIF2, MTIF3, MTO1, MTRF1L, MTRFR, MTX1, MTX2, MUS81, MYH7B, NADK, NAGS, NANS, NAPRT, NARS2, NDOR1, NDUFAB1, NDUFAF7, NDUFV1, NDUFV2, NFU1, NGB, NGRN, NIF3L1, NIT2, NME1-NME2, NTHL1, NUDT5, NUDT7, OGDH, OGDHL, OGG1, OMA1, OSGEPL1, OTC, OXA1L, OXCT1, OXLD1, OXNAD1, OXSM, P2RX7, PAK1, PAN3, PAPSS1, PARL, PARP1, PARS2, PDHA2, PDHB, PDK1, PDP2, PDPR, PDSS1, PEBP1, PET100, PET117, PEX11A, PEX12, PFKL, PFKM, PGAM2, PGD, PGK1, PGS1, PHB1, PHB2, PIF1, PITRM1, PKLR, PLSCR1, PMPCA, PMPCB, POLG, POLR1B, POLR2D, POLR3F, POLRMT, PPA2, PPOX, PPTC7, PRDX6, PRELID1, PRELID3B, PRODH, PRUNE1, PSMA7, PTCD1, PTEN, PTPRT, PTRH1, PTRH2, PUDP, PUS1, QRSL1, RAD21, RARS2, RDH10, RDH16, REV1, REV3L, REXO2, RFK, RHOT1, RHOT2, RIDA, ROMO1, RPL23, RPL27A, RPUSD2, RTN4IP1, SACM1L, SAMM50, SARS2, SCO1, SDHA, SDHAF1, SDHAF2, SDHAF3, SDHB, SDHC, SDHD, SDR39U1, SDS, SELENOH, SELENOO, SFXN5, SHMT2, SLC16A10, SLC25A1, SLC25A10, SLC25A13, SLC25A16, SLC25A19, SLC25A20, SLC25A21, SLC25A24, SLC25A25, SLC25A26, SLC25A29, SLC25A3, SLC25A32, SLC25A35, SLC25A36, SLC25A37, SLC25A38, SLC25A39, SLC25A40, SLC25A5, SLC25A6, SLC5A3, SMPD2, SOD1, SPAG16, SQOR, SRPK3, SRR, SSBP1, STOML2, STX18, SUCLA2, SUCLG1, SUPV3L1, SURF1, TACO1, TADA1, TAF8, TAFAZZIN, TAMM41, TAPT1, TARS1, TECR, THEM4, THOP1, TIMM10, TIMM13, TIMM17A, TIMM17B, TIMM21, TIMM22, TIMM44, TIMM50, TIMM8A, TIMM8B, TIMM9, TIPIN, TLDC2, TMEM14B, TMEM14C, TMEM70, TMT1B, TOMM20, TOMM20L, TOMM22, TOMM40, TOMM40L, TOMM7, TOMM70, TOP3A, TOPORS, TPI1, TPT1, TRAPPC6B, TRIT1, TRMT1, TRMT2A, TRMU, TRNT1, TRUB1, TSEN15, TSEN2, TSEN34, TSEN54, TSFM, TSPO, TSTD1, TUBG1, TUFM, UNG, UQCC1, UQCC2, UQCR10, UQCR11, UQCRB, UQCRC1, UQCRFS1, UQCRH, UQCRQ, USB1, VARS1, VDAC2, VDAC3, WAPL, WARS2, WDR70, XPNPEP3, YARS2, YME1L1

Column: gb-2012-13-2-r12-S1.XLS-orthology_data-Human_gene_name
Genes (584): AARS1, ABAT, ABCB10, ABCB7, ABHD11, ACO2, ACP6, ACSS2, ACTR2, ADCK1, ADCK2, ADCK5, ADH4, ADH5, ADHFE1, AFG1L, AFG3L2, AGXT2, AIFM2, AIFM3, AK2, ALAS2, ALDH1L1, ALDH2, ALDH3A1, ALDH4A1, AMFR, AMT, APOOL, ARPC3, ASTE1, ATAD1, ATG9A, ATP23, ATP5F1A, ATP5F1B, ATP5F1C, ATP5F1D, ATP5F1E, ATP5IF1, ATP5MC3, ATP5ME, ATP5MF, ATP5MG, ATP5PB, ATP5PD, ATP5PF, ATP5PO, ATPAF1, ATPAF2, ATXN2, AURKAIP1, BCAT1, BCKDK, BCS1L, BIN1, BMS1, BOLA3, C1QBP, CACTIN, CARD9, CAT, CBR4, CBS, CCDC90B, CCNL2, CCS, CDIPT, CDS1, CDT1, CENPQ, CHCHD1, CHCHD2, CHCHD4, CHCHD7, CHMP5, CISD2, CLDN15, CLPB, CLPX, CMC2, COA1, COA3, COA5, COA6, COQ10A, COQ10B, COQ2, COQ3, COQ4, COQ5, COQ6, COQ7, COQ8A, COQ9, COX10, COX11, COX14, COX15, COX16, COX17, COX18, COX19, COX20, COX4I1, COX4I2, COX5A, COX5B, COX6A1, COX6B1, COX6B2, COX7A2, COX7C, COXFA4L2, CPOX, CPS1, CPT2, CRAT, CRLS1, CRYAA, CS, CSTF3, CYB5B, CYB5R1, CYC1, CYCS, D2HGDH, DAP3, DARS2, DBR1, DDHD1, DENR, DGLUCY, DHCR24, DHDDS, DHODH, DHRS4L2, DIS3, DLAT, DLD, DLST, DNAJA3, DNAJC15, DNAJC19, DNM1L, DPYD, DUS1L, DUS4L, EARS2, EEF1A1, EFR3A, ELAC2, ENDOG, ENO1, EPRS1, ETFA, ETFB, ETFDH, EXO5, FAHD1, FARS2, FASN, FBH1, FBXL2, FBXO21, FDXR, FECH, FH, FHIT, FMC1, FMO1, FPGS, FUNDC2, FXN, FZR1, GAPDH, GATB, GATC, GCN1, GCSH, GDPD1, GDPD3, GFER, GFM1, GFM2, GLDC, GLRX, GLRX5, GLUD2, GOT2, GPD2, GPI, GPT2, GRAMD1A, GRPEL1, GSR, GTPBP3, GUF1, GUSB, H2AZ1, HACL2, HAO1, HARS1, HCCS, HDHD5, HEMK1, HIBCH, HIGD2A, HK3, HKDC1, HMGCLL1, HMGCR, HSCB, HSD11B2, HSP90AA1, HSPA9, HSPD1, HSPE1, HYI, IARS2, IBA57, IDH1, IDH2, IDH3A, IDH3G, IMMP1L, IMMP2L, IMMT, IRX1, ISCA1, ISCA2, ISCU, KGD4, KYAT1, KYAT3, LARS2, LAS1L, LCMT1, LDHD, LETM1, LIAS, LIG1, LIMA1, LIPE, LIPT1, LIPT2, LONP1, LRPPRC, LYRM4, MALSU1, MARS2, MCAT, MCUR1, MDH2, ME1, MECR, MED20, METTL17, METTL4, MFN1, MFN2, MGLL, MICOS10, MIMS2, MIPEP, MISO1, MIX23, MOSPD2, MPC1, MPC2, MPST, MPV17, MRGBP, MRM1, MRM2, MRPL1, MRPL10, MRPL11, MRPL12, MRPL13, MRPL15, MRPL16, MRPL17, MRPL19, MRPL2, MRPL21, MRPL22, MRPL23, MRPL24, MRPL27, MRPL28, MRPL3, MRPL30, MRPL32, MRPL33, MRPL34, MRPL36, MRPL38, MRPL4, MRPL40, MRPL41, MRPL43, MRPL44, MRPL45, MRPL46, MRPL47, MRPL49, MRPL53, MRPL54, MRPL55, MRPL58, MRPL9, MRPS10, MRPS11, MRPS12, MRPS14, MRPS15, MRPS16, MRPS17, MRPS18C, MRPS2, MRPS21, MRPS23, MRPS25, MRPS26, MRPS33, MRPS35, MRPS5, MRPS7, MRPS9, MRRF, MRS2, MSS51, MSTO1, MT-ATP6, MT-CO1, MT-CO2, MT-CO3, MT-CYB, MTFMT, MTG1, MTG2, MTHFD1, MTHFR, MTHFS, MTIF2, MTIF3, MTO1, MTRF1L, MTRFR, MTX1, MTX2, MUS81, MYH7B, NADK, NAGS, NANS, NAPRT, NARS2, NDOR1, NDUFAB1, NDUFAF7, NDUFV1, NDUFV2, NFS1, NFU1, NGB, NGRN, NIF3L1, NIT2, NME1, NTHL1, NUDT5, NUDT7, OGDH, OGDHL, OGG1, OMA1, OSGEPL1, OTC, OXA1L, OXCT1, OXLD1, OXNAD1, OXSM, P2RX7, PAK1, PAN3, PAPSS1, PARL, PARP1, PARS2, PDHA2, PDHB, PDK1, PDP2, PDPR, PDSS1, PEBP1, PEX11A, PEX12, PFKL, PFKM, PGAM2, PGD, PGK1, PGS1, PHB1, PHB2, PI4KA, PIF1, PISD, PITRM1, PKLR, PLSCR1, PMPCA, PMPCB, POLG, POLR1B, POLR2D, POLR3F, POLRMT, PPA2, PPOX, PPTC7, PRDX6, PRELID1, PRELID3B, PRODH, PRUNE1, PSMA7, PTCD1, PTEN, PTPRT, PTRH1, PTRH2, PUDP, PUS1, PXMP2, QRSL1, RAD21, RARS2, RDH10, RDH16, REV1, REV3L, REXO2, RFK, RHOT1, RHOT2, RIDA, ROMO1, RPL23, RPL27A, RPUSD2, RTN4IP1, SACM1L, SAMM50, SARS2, SCO1, SDHA, SDHAF1, SDHAF2, SDHAF3, SDHB, SDHC, SDHD, SDR39U1, SDS, SELENOH, SELENOO, SFXN5, SHMT2, SLC16A10, SLC25A1, SLC25A10, SLC25A13, SLC25A16, SLC25A19, SLC25A20, SLC25A21, SLC25A24, SLC25A25, SLC25A26, SLC25A29, SLC25A3, SLC25A32, SLC25A35, SLC25A36, SLC25A37, SLC25A38, SLC25A39, SLC25A40, SLC25A5, SLC25A6, SLC5A3, SMPD2, SOD1, SOD2, SPAG16, SQOR, SRPK3, SRR, SSBP1, STOML2, STX18, SUCLA2, SUCLG1, SUPV3L1, SURF1, TACO1, TADA1, TAF8, TAMM41, TAPT1, TARS1, TECR, THEM4, THOP1, TIMM10, TIMM13, TIMM17A, TIMM17B, TIMM21, TIMM22, TIMM23, TIMM44, TIMM50, TIMM8A, TIMM8B, TIMM9, TIPIN, TLDC2, TMEM14B, TMEM14C, TMEM70, TMT1B, TOMM20, TOMM20L, TOMM22, TOMM40, TOMM40L, TOMM7, TOMM70, TOP3A, TOPORS, TPI1, TPT1, TRAPPC6B, TRIT1, TRMT1, TRMT2A, TRMU, TRNT1, TRUB1, TSEN15, TSEN2, TSEN34, TSEN54, TSFM, TSPO, TSTD1, TUBG1, TUFM, UNG, UQCC1, UQCC2, UQCR10, UQCR11, UQCRB, UQCRC1, UQCRFS1, UQCRH, UQCRQ, USB1, VARS1, VDAC2, VDAC3, WAPL, WARS2, WDR70, XPNPEP3, YARS2, YME1L1

Column: gb-2012-13-2-r12-S2.DOC-3-Ensembl_ID
Caption: localization. For human homologs of fungal mitochondrial proteins that are not reciprocal best hits (**2**)  Additional file 2Additional Text, Tables S1 to S5 and S7 to S9 and Figures S1 to S4  Click here for file
Genes (14): ACSS2, ALDH3A1, BOLA3, CHCHD2, CMC2, COA3, COXFA4L2, FHIT, HMGCLL1, NIT2, PGD, RPUSD2, SLC25A38, TAPT1

Column: gb-2012-13-2-r12-S2.DOC-3-Gene_symbol
Genes (15): ACSS2, ALDH3A1, BOLA3, CHCHD2, CMC2, COA3, COX19, COXFA4L2, FHIT, HMGCLL1, NIT2, PGD, RPUSD2, SLC25A38, TAPT1

Column: gb-2012-13-2-r12-S2.DOC-5-Human_ortholog
Genes (25): AURKAIP1, CHCHD4, CHCHD7, COA1, COA3, COA5, COA6, COX10, COX11, COX14, COX15, COX16, COX17, COX20, FDXR, FXN, GATB, HSPA9, IMMP1L, MRPL45, MSS51, OXA1L, PTCD1, SCO1, SURF1

Column: gb-2012-13-2-r12.nxml--Yeast
Caption: often eluded detection due to limited sequence similarities. From databases and literature we collected 4**2**  Candidate COX assembly factorsGeneC12orf62FAM36ACHCHD7AURKAIP1C7orf44CCDC56ZMYND17PET100/LOC100131801PET117/LOC100303755COA5/C2orf64PTCD1C1orf31
Genes (8): CHCHD7, COA1, COA3, COX14, COX20, MSS51, PET100, PET117

Column: gb-2012-13-2-r12.nxml--Human
Genes (9): AURKAIP1, CHCHD7, COA1, COA3, COA6, COX14, COX20, MSS51, PTCD1
